Source: Rummagene, which extracts columns of genes from supplementary tables. Genes are given as human symbols even where the study used another organism, and not in the table's order.

Genes (279): ABCF1 ACAD10 ACOXL ADAMTS7 ADCY3 AFF3 AGAP2 AGPAT1 AIF1 ALDH2 ANKRD52 AP4B1 APOM ASCC2 ATP23 ATP2A1 ATXN2 ATXN2L AVIL B3GALT4 B4GALNT1 BACH2 BCAR1 BCL2L15 BLTP1 BRAP BRD2 BTNL2 C6orf136 CA11 CABP7 CCHCR1 CCR1 CCR2 CCR3 CCR5 CCR7 CCRL2 CD19 CD226 CD69 CDC37 CDK12 CDK2 CDK4 CENPO CENPW CHST10 CHST6 CIITA CLEC16A CLIC1 CLN3 COBL COL11A2 COQ10A CSF3 CTDSP2 CTLA4 CTSH CUTA CUX2 CYP27B1 DACT3 DAXX DBP DCLRE1B DDC DDR1 DDX59 DEXI DHX16 DNMT3A DTX3 EHMT2 EIF3C ERBB2 ERP29 ESRRA ESYT1 FBXL20 FIGNL1 FKBPL FKRP FLOT1 FLRT1 FUT1 FUT2 FYCO1 GCA GLIS3 GNL1 GPR18 GRB10 GRB7 GSDMA GSDMB HIPK1 HLA-DOA HLA-DPA1 HLA-DPB1 HLA-DQA1 HLA-DQA2 HLA-DQB1 HLA-DQB2 HLA-DRA HLA-DRB1 HLA-E HLA-F HLA-G HOXA5 HOXA9 HSPA1L ICAM1 ICAM5 ICOS IER3 IFIH1 IKZF1 IKZF3 IKZF4 IL10 IL19 IL2 IL20 IL21 IL23A IL27 IL2RA IL7R INAVA INS-IGF2 ITGB1 ITGB7 KCNH7 KEAP1 KIF5A KIFC1 KLRB1 LIF LONRF2 LRRC2 LSM2 LST1 LTA LTB LTF LY6G5C MACROD1 MAGI3 MAMSTR MAPKAPK2 MAPKAPK5 MAPT MARCHF9 MDC1 MED1 METTL1 MICB MORF4L1 MPIG6B MRPS18B MTMR3 MYL6B NAA25 NCR3 NEU1 NEUROD2 NF2 NFATC2IP NFKBIL1 NRM NSF NTN5 NUPR1 OLFML3 ORMDL3 OS9 OSM PDE4A PFDN6 PGAP3 PHETA1 PHF1 PIP4K2C PNMT POLR1H POU5F1 PPP1R10 PPP1R11 PPP1R1B PRDX5 PRKCQ PRKD2 PRR3 PRRT1 PSMB8 PSMB9 PSMD3 PTPN11 PTPN2 PTPN22 RAB5B RABEP2 RAC2 RASGRF1 RASGRP1 RBM17 RGL2 RING1 RNF39 RNF41 RNF5 RNLS RPS18 RPS26 RPS6KA4 RSBN1 RSPH3 RTP3 RXRB S1PR5 SBK1 SGF29 SH2B1 SH2B3 SIRPG SKAP2 SKIC2 SLC1A5 SLC39A5 SMARCC2 SPEF2 SPHK2 SPRYD3 SSTR3 STARD3 STAT1 STAT2 STAT4 STRN4 SULT1A1 SULT1A2 SULT2B1 SUOX TAGAP TAP1 TAPBP TCAP TCF19 THRA TM9SF2 TMEM116 TNF TNFAIP3 TRAFD1 TRIM26 TRIM31 TRMT112 TSBP1 TSPAN31 TUBB TUFM TYK2 UBAC2 UBASH3A UGT3A2 UQCR10 VARS1 VEGFB VPS52 WDR46 WNT3 XCR1 ZBTB12 ZBTB22 ZMAT5 ZNF740 ZPBP2
Column: supp_gr.217984.116_Supplemental_Table_S5.docx-0-
Caption: Supplemental Material

Paper: PMC5668939
